Paper: PMC11079657
Gene lists read by software from the paper's tables and supplementary files (Rummagene). Names were converted to human gene symbols, whatever the organism studied; row order is not kept.

Column: Table_4.xlsx-Table_S4-Supplementary_Table_S4_Microsatellite_marker_results_for_FFPE-derived_normal_mucosa_samples_RNF43_is_given_an_MSI_status_if_one_of_the_two_markers_displayed_MSI
Genes (9): TAF1B RNF43 LTN1 NCAM1 USP48 SLC22A9 MARCKS RNPC3 CASP5

Column: Table_6.xlsx-Table_S6-Unnamed_4
Genes (50): IGSF3 FRMD4A SCN1A GPR137B RRS1 HDAC4 ZNF267 KPNA7 NCAPH2 DDR1 PTCH2 CSAG1 SLC12A4 HDAC9 OPLAH IPO8 DIXDC1 OXTR ABCB6 RFESD A3GALT2 FOXO1 BICDL1 ADGRD1 CARNS1 PSD2 ALDH1L2 OAS2 TTLL12 NES GGT1 PKMYT1 YAP1 PAFAH2 KRCC1 RPL3L TSPAN9 MLH1 USP6NL UNC5C KMT5A LIPH MSH2 LTB4R SNED1 TYRO3 NKX1-1 ERAP1 TAS2R7 SAMD11
